Paper: PMC5702650
Source: Rummagene, which extracts columns of genes from supplementary tables. Genes are given as human symbols even where the study used another organism, and not in the table's order.

Column: fmolb-04-00074.nxml--Gene
Caption: that harbors 3′-5′ exonucleolytic proofreading activity and participates in mtDNA repair (Young and Copeland, 20**1**)  Nuclear genes identified in mitochondrial patients that affect mtDNA stabilityaMtDNA REPLICATION AND REPAIRPOLGPOLG2TwinkleRNASEH1DNA2MGME1TFAMMAINTAINING dNTP POOLSANT1TPDGUOKTK2SUCLA2SUCLG1RRM2BMPV17ABATMITOCHONDRIAL HOMEOSTASIS AND DYNAMICSOPA1MFN2FBXL4
Genes (16): ABAT, DGUOK, DNA2, FBXL4, MFN2, MGME1, MPV17, OPA1, POLG, POLG2, RNASEH1, RRM2B, SUCLA2, SUCLG1, TFAM, TK2
